Paper: PMC2975411
Source: Rummagene, which extracts columns of genes from supplementary tables. Genes are given as human symbols even where the study used another organism, and not in the table's order.

Column: 1471-2164-11-S2-S15.nxml--Gene
Caption: As listed in Table **4**  List of high-scoring genes with selective expression in the testis 1C9orf11TNP2-C2orf53TSSK3FAM24ACPXCR1IQCF6ACTL7BNT5C1BRNF148PARK2
Genes (11): FAM24A IQCF6 CPXCR1 PRKN TNP2 PRR30 TSSK3 RNF148 EQTN ACTL7B NT5C1B
